Paper: PMC11303625
Gene lists read by software from the paper's tables and supplementary files (Rummagene). Names were converted to human gene symbols, whatever the organism studied; row order is not kept.

Column: 262_2024_3789_MOESM7_ESM.xlsx-Sheet1-Table_S2_Gene_modules_for_cancer_cell_state_identification
Genes (290): FANCA, CKS1B, KIF4A, PCLAF, KPNA2, RRM1, H2AC20, PBK, TPX2, MCM10, TUBG1, DLGAP5, CENPK, PSIP1, HMMR, RAD21, ARHGAP11A, KIF20B, TMEM106C, POC1A, POLD3, MYBL2, ILF2, BARD1, CENPN, TEX30, NUCKS1, SKA3, H1-3, KIF15, NASP, CKLF, SIVA1, CEP55, ARL6IP1, DEK, C12orf75, HMG20B, CENPA, DONSON, HSPD1, SNRPD1, TOP2A, CDCA8, KIF11, BORA, MCM5, CDCA4, DTL, CCDC34, USP1, STMN1, FANCI, SUN2, MND1, LMNB2, KIF14, LIG1, ATAD5, MIS18A, CLSPN, MCM3, DNAJC9, DBF4, BIRC5, HNRNPA2B1, CDCA7, RACGAP1, H2BC11, MSH6, RFC2, RFC5, VRK1, SPDL1, SAPCD2, MAPRE1, E2F1, UBE2S, MMS22L, MCM6, NDC80, DUT, TMPO, RNASEH2A, ASPM, SYT8, PIF1, DHFR, CENPF, CDC6, DEPDC1B, HPRT1, AURKA, CENPH, KIFC1, DEPDC1, BRCA1, CENPE, UBE2C, CKAP2, HMGB2, GGH, NEK2, CCNA2, DDX39A, KIF18A, MZT1, TYMS, RANBP1, TACC3, CDC25B, HIRIP3, C21orf58, H2AZ2, TRIP13, HAUS1, NUDT1, NUCB2, CKAP5, BUB1B, LMNB1, RAD51C, UHRF1, TUBA1C, MIS18BP1, SGO1, NUSAP1, NRM, OIP5, H4C3, CDCA3, RBL1, CDK1, MTHFD1, HJURP, NCAPG, GGCT, RPA2, CKS2, DSN1, CDCA5, PARPBP, APOBEC3B, NAP1L1, ITGB3BP, LSM4, HMGB3, KIF20A, MNS1, RNF26, FAM111A, KNSTRN, SKA2, HMGN2, SNRPB, SNRNP25, KIF22, SGO2, HINT1, TUBB6, CENPU, CMC2, TUBB, PLK1, TROAP, AURKB, HNRNPA1, MCM4, CNIH4, TTK, PIMREG, FEN1, MKI67, CDKN3, FOXM1, MCM2, NCAPD3, FADS1, H2AZ1, PSRC1, ATAD2, ARHGAP11B, PRR11, DTYMK, WDR76, HMGB1, MSH2, RAD51AP1, PCNA, CKAP2L, IQGAP3, SMC4, PTMS, GPSM2, ECT2, BCL2L12, CDC45, DIAPH3, H2AX, KIF23, RECQL4, SLC43A3, RRM2, ARL6IP6, SMC1A, CCNB1, SPAG5, EZH2, CCNE2, LSM5, SMC2, KIF2C, RAD51, DYNC2I2, CCNB2, ACYP1, UNG, BUB1, TUBB4B, CCNE1, TCF19, ORC6, RNASEH2B, PTMA, H1-4, CENPW, PAQR4, FBLN1, MXD3, PTN, H1-0, PHF19, CDC20, PSMC3IP, RPA3, GTSE1, PKMYT1, HELLS, SACK1D, FBXO5, RFC4, SPC24, RAN, TIPE1, CCT5, NMU, RFC3, SLBP, KNL1, ANLN, GMNN, CDCA2, JPT1, ZWILCH, DNMT1, NCAPG2, CENPM, ANP32B, CIP2A, CALM2, NUF2, RMI2, PTTG1, SLC25A5, SPC25, PRC1, PRIM1, MELK, TUBA1B, BTG3, FANCD2, NCAPD2, UBE2T, ZWINT, SHCBP1, FAM111B, CHAF1A, ANP32E, MCM7, GINS2, CHEK1, TMEM97, CALM3, TFDP1, TK1, MAD2L1, ASF1B, CARHSP1, CDT1, PRKDC

Column: 262_2024_3789_MOESM7_ESM.xlsx-Sheet1-Unnamed_1
Genes (134): PSMB10, CXCL10, SP100, PSMB8, IFIH1, BST2, KLHDC7B, HLA-DRA, DYNLT1, CXCL11, IFI35, MX1, CMPK2, SQOR, USP18, TAPBP, RIGI, HERC6, IFI44, MDK, CCL5, HLA-A, HLA-F, TNFSF13B, PARP14, APOL2, OAS2, APOL1, ETV7, UBD, SERPINH1, IFI16, HAPLN3, HELZ2, CX3CL1, HLA-DRB1, NT5C3A, TAP1, TRIM22, IRF1, ZC3HAV1, HLA-DMA, LGALS3BP, HLA-DQA1, IFITM2, PARP9, HLA-DMB, LAP3, SPP1, PLAAT4, FXYD5, WARS1, HLA-C, PSME2, ZNFX1, RTP4, MSRB1, HLA-DPB1, VCAM1, CFB, HLA-DRB5, ACTN1, SP110, SAMD9, B2M, DDX60L, RSAD2, LAMP3, APOL6, CXCL9, HSPB8, GLUL, LGALS9, PSMB9, XAF1, APOL3, PDZK1IP1, LY6E, CCL27, IFI6, IFIT2, HERC5, GBP5, C1R, SERPING1, GBP3, ISG20, SLFN5, SAA1, GBP2, HLA-DQA2, C1S, IRF7, HLA-DPA1, SAMD9L, SAMHD1, IFI27, IFIT3, TYMP, PLSCR1, NUB1, NNMT, STAT1, C3, IL32, CFH, OASL, TGM2, IFITM1, OAS1, IFITM3, EIF2AK2, CD74, MX2, IFIT1, IFI44L, EPSTI1, UBE2L6, HLA-DQB1, GBP1, OAS3, SHFL, IDO1, RNF213, CCL2, ICAM1, HLA-B, DDX60, PSME1, HLA-E, SOD2, GBP4, ISG15, TNFSF10

Column: 262_2024_3789_MOESM7_ESM.xlsx-Sheet1-Unnamed_2
Genes (45): SLC6A8, EPAS1, DHRS3, PFKP, VEGFA, ADM, PLOD2, LDHA, SLC2A1, COXFA4L2, CASP14, PDK1, SLC16A1, BNIP3L, SNCG, ENO2, BNIP3, HILPDA, RGCC, MGP, NRN1, SLC2A3, FAM162A, ERO1A, PGF, TMEM91, SLC16A3, EGLN3, ARLN, CA9, P4HA1, PLIN2, BLNK, IGFBP3, ALDOA, SPAG4, PTHLH, POFUT4, PFKFB3, HK2, DDIT4, NDRG1, PGK1, ANGPTL4, AHNAK

Column: 262_2024_3789_MOESM7_ESM.xlsx-Sheet1-Unnamed_3
Genes (24): COX14, ATOX1, COPS9, SLIRP, NME1, ATP5PD, TIMM8B, UXT, NDUFA3, POLR2L, NDUFA12, ROMO1, UQCR10, NDUFS6, TXNDC17, SCAND1, POLR2I, ATP5MK, NDUFA1, ATP5MJ, NDUFB3, SELENOW, RBX1, PET100

Column: 262_2024_3789_MOESM7_ESM.xlsx-Sheet1-Unnamed_4
Genes (9): MT1F, FKBP5, TPST1, HTRA1, HEY1, MT1G, MT1H, PMP2, MT1M

Column: 262_2024_3789_MOESM7_ESM.xlsx-Sheet1-Unnamed_5
Genes (18): BGN, SDC2, SPARC, COL6A1, COL5A2, COL1A2, AQP1, COL6A3, COL1A1, CALD1, FN1, CPE, COL3A1, NRP2, NPC2, CCDC80, GJA1, GNG11

Column: 262_2024_3789_MOESM7_ESM.xlsx-Sheet1-Unnamed_6
Genes (143): STOM, PLAAT3, KRT7, PMEPA1, EMP3, RHOC, KRT17, CFL1, ODC1, ITGB8, KLK6, EIF4EBP1, LGALS1, MT1E, CHI3L1, ITGA6, PLP2, IGFBP2, SULT1E1, IGFBP7, FLNB, FLNA, CSTB, BCAM, ARL4C, CD68, ITGB1, PFN1, TMSB10, F3, PDPN, HMGA1, INHBA, MGST1, TNFRSF12A, GJB6, KYNU, CDA, LAMB3, TPM1, ZBED2, KRT19, ANXA5, ADIRF, CD44, IGFBP6, S100A10, TIMP1, CRIP1, CD9, TAGLN, CD24, ECM1, TMSB4X, EIF5A, GPI, G6PD, TXN, CAVIN1, ACTG1, SPINK6, YBX1, TNC, TGFBI, TNFRSF21, TAGLN2, S100A11, CD59, PDLIM4, CLIC1, KRT18, C19orf33, MYL12B, SERPINE1, MYL6, TPM4, VIM, FTL, CTSB, OCIAD2, CD99, MMP3, AKR1C1, PFN2, THBS1, S100A2, SLC38A5, GPX1, SERPINE2, SH3BGRL3, DKK1, ACTB, ANXA3, GLO1, MMP1, FSTL3, MYH9, CCN2, S100A6, MIF, KRT8, CD151, G0S2, ITGB6, MT2A, TRIM29, ENO1, BPGM, LAMC2, PRSS23, PODXL, LAMA3, TSHZ2, S100A13, UACA, ITM2B, CAPN2, CDKN2A, STEAP4, ANXA2, PGAM1, GAPDH, PLAU, S100A16, MYO1B, RHOD, RBP1, WDR1, AKAP12, ANXA1, ARPC1B, SLC25A6, SMS, PDLIM7, SERINC2, TNFRSF6B, LGALS3, COTL1, TPM2, CAVIN3, PLEK2, PKM, TIMP3

Column: 262_2024_3789_MOESM7_ESM.xlsx-Sheet1-Unnamed_7
Genes (16): CAV1, LMO7, AGER, EMP2, CAV2, CYP4B1, TRAM1, CST6, MYL12A, FXYD3, SCEL, TNNC1, RARRES2, CAPN8, MYL9, CLIC5

Column: 262_2024_3789_MOESM7_ESM.xlsx-Sheet1-Unnamed_8
Genes (33): SLITRK6, NDRG2, COL17A1, COL18A1, ALDH3A1, ASPN, PDLIM1, CXCL14, HOPX, FBXO32, SFRP1, TP53AIP1, GPNMB, ZFAND5, UQCRH, ITGB4, ATP1B3, TPT1, KRT5, KRT15, ASS1, THBS2, VTCN1, TXNIP, VCAN, JMJD1C, DCN, FTH1, GABRP, NAV2, KRT14, DST, UBA52

Column: 262_2024_3789_MOESM7_ESM.xlsx-Sheet1-Unnamed_9
Genes (64): KLC3, KRT10, SULT2B1, AQP3, NECTIN4, SLPI, SERPINB4, CRABP2, THBD, LY6D, GRHL3, DMKN, P2RY2, SPRR1B, SPRR2D, KRT6C, ZNF750, KLK11, KRT1, DSC1, TMPRSS4, LYPD3, CALML5, DSC2, S100A14, PKP1, DEFB1, FABP5, IVL, KRTDAP, DSP, KRT16, LGALS7B, SAA2, IGFL1, SPINK5, FGFBP1, SERPINB13, SERPINB3, GJB2, MALL, CLDN7, RHOV, KRT2, TUBB2A, KRT6A, SPRR2A, CA2, S100A7, GPR15LG, CALML3, CDH1, KRT6B, TMEM45A, PRSS3, SBSN, S100A8, DSG1, CD14, RAB25, KLK10, S100A9, AKR1B10, PLA2G4E

Column: 262_2024_3789_MOESM7_ESM.xlsx-Sheet1-Unnamed_10
Genes (70): SFTPD, CP, AQP5, SPINT2, PHGR1, MUC16, TMEM176A, PSCA, CST4, TFF3, CTSS, SPINK1, MUC5AC, PLA2G2A, DHRS9, IGFBP5, SCGB1D2, PPP1R1B, REG4, CST2, LGALS4, SERPINB1, IL1R2, PIGR, GPX2, TSPAN8, REG1A, KRT23, WFDC2, NQO1, MIA, PTGES, BCAT1, CLDN18, PLAC8, TFF2, MUC5B, SCD, CLDN10, CEACAM5, TFF1, MAL2, TMEM176B, LYZ, MMP7, OLFM4, LCN2, TM4SF4, S100P, AGR2, FMOD, CLU, NAPSA, LTF, SQLE, COXFA4L3, ELAPOR1, TCN1, S100A4, ONECUT2, MUC1, CYP3A5, CEACAM6, PLAT, DMBT1, PGC, RNASE1, SERPINA1, CREB3L1, CD47

Column: 262_2024_3789_MOESM7_ESM.xlsx-Sheet1-Unnamed_11
Genes (38): CTXN1, CFAP126, CFAP43, CAPSL, FOXJ1, PIERCE1, CFAP90, CETN2, PPIL6, DNAH12, DYNLL1, MS4A8, DNAAF1, CIMAP3, RSPH1, MORN2, CFAP157, CSPP1, UBXN10, CALM1, CIMIP1, ROPN1L, CAPS, LRRC23, ARMC3, LRRIQ1, FAM229B, CFAP144, TPPP3, AGR3, CCDC146, CFAP276, SPATA18, DNALI1, SPMIP6, PSENEN, EFHC1, CCDC170

Column: 262_2024_3789_MOESM7_ESM.xlsx-Sheet1-Unnamed_12
Genes (36): MLC1, GABRB1, GFAP, CASQ1, TBC1D10A, CSRP1, CASTOR1, CPVL, ALDOC, CYSTM1, BBOX1, PMP22, LCAT, DOK5, EEPD1, GRAMD2B, DKK3, ASAH1, SPARCL1, CRYAB, APOE, NTRK2, AQP4, EFEMP1, PLTP, VAMP5, OLFM2, EZR, ID3, ID4, AGT, LPL, LAMP5, MT1X, PRLHR, SPOCK1

Column: 262_2024_3789_MOESM7_ESM.xlsx-Sheet1-Unnamed_13
Genes (8): OLIG1, ASCL1, MMP2, MAP3K1, SOX8, SEZ6L, WSCD1, OLIG2

Column: 262_2024_3789_MOESM7_ESM.xlsx-Sheet1-Unnamed_14
Genes (29): RBFOX2, CELF5, TMSB15A, ARL4D, KLHL35, DCX, STMN2, CELF4, SOX11, DLX6, RAB3A, NPC1, DAAM1, DLX2, DLX1, MEIS2, CCNG2, STMN4, NSG1, TAGLN3, PAK3, CAMK2N1, LBH, NREP, KIF5C, DLX5, GPC2, SYT1, KLHDC8A
